Paper: PMC10104878 (part 16 of 99)
Source: Rummagene, which extracts columns of genes from supplementary tables. Genes are given as human symbols even where the study used another organism, and not in the table's order.

Column: 41419_2023_5788_MOESM3_ESM.txt--Unnamed_61
Caption: on five independent GBM expression datasets for all the human TFs [33] (Supplementary Table **S2**)  Supplementary Table S2
Genes (1029): NFKBID CFAP410 EVC KCNIP1 WDR35 ZNF311 NHERF1 RFC1 CALR3 EFNA4 WDR90 KCND1 CSTF3 ANGPT2 ZNF253 CSN2 FRMD6 RAD23B AHCYL1 CD40LG CNOT9 STAT4 QSOX1 ZNF225 C4BPB SF3B6 PITPNB CDK5R1 SOCS7 SLC66A3 ZSWIM5 ZNF695 WFS1 ELP2 SALL2 ZSCAN9 TNFRSF19 ZNF615 AKAP8 KDM2A NDST4 RBL1 PRKCE GPLD1 RAD54L2 ESX1 REV3L MUL1 TAF1A CNR2 HSPA1B UCHL5 HBZ PKM TCERG1 ZNF385B CACNG4 GNA13 PMS2 ZNF552 BPIFA1 ISM1 BCL7A UPF2 DPP10 SENP7 IQCK SF3A1 CRHR1 P4HB LCE1A ZNF418 ZNF462 NECTIN2 BDKRB1 HSPE1 STRN4 MAP3K13 NSUN7 DAPP1 GAPT ZNF449 ACACA CYP4B1 ARHGEF39 ABHD17A HAO2 TMEM67 PPIF ACOT6 RCOR1 RAVER1 BCL10 MVP TNFRSF1A DDX43 SSRP1 SYDE1 ZNF567 NF1 SALL3 CCDC149 H2AZ2 PARP3 CDO1 EVPL KIF12 TEAD1 USP21 KLK7 CDKN2D RPS14 ZNF644 PAGE1 EBF1 CTSA CABYR RNF24 FIGN MISP ACOT8 TM4SF5 JAG1 BMP15 VEGFC LONP1 MLLT11 NONO CBLB MROH7 TP73 PDE1B TRO ISYNA1 SERPINA10 GPR50 GSDME ZBTB39 CHD8 MMRN1 FBXO43 LDLRAD1 CFAP43 SLC25A43 DDA1 CD5L ADRB3 SLC9A7 SRRT TPPP2 CRX NUDT2 ATP13A5 ASB7 NAE1 UGDH PYDC1 HMX2 SCNN1A SH2B1 TGM7 ZNF470 KRT16 PRODH2 DBT SMUG1 CEP89 MAN1C1 TNRC6C ZNF610 HTR3B ALG13 ACAP1 AMHR2 CLEC1B LARS1 DNAAF9 MAB21L3 FAM13B CBX1 ATG13 ATG9A LTF ZNF786 MAFA TFAP2E SPEN SORBS1 FILIP1L ARHGAP19 ARHGEF7 KLK14 AGPAT1 DRAM2 HMG20B ZNF16 DNAJC8 PTP4A1 TSPO2 RBM25 GCC1 CENPF F3 ZC3H4 CAD ERC1 SLC27A2 CAPRIN1 PTGR1 SCRN3 ALDH6A1 PIAS4 CIMAP2 KIF2C LUC7L2 CCKBR UCN3 FBXO17 DNAAF8 CERK THSD7A ZNF132 PIGA WDR81 PDHA2 CDC42BPB CREB5 AGT DPP7 MED13 NR1H4 HOXD12 COL8A2 FJX1 ARL13B CHD7 HMGXB3 GRIA4 RNF138 EXO5 DBR1 ZNF85 SHANK2 C1S ZNF639 GAR1 TNFSF8 PLK4 ESRRB PPP1CC C18orf21 SACS ARHGEF12 PSMG2 CHRNA4 PSMF1 NSMCE4A POLE DIPK1C GRK2 RAPGEF1 ETAA1 TCF7L1 CLDN4 IGF2BP1 HOXC4 ANKRD26 ARRDC1 MAPRE1 WDR91 SGSM2 SLAMF1 RBM26 AIRIM NFE2L3 SEC14L3 ANGPT4 SPTY2D1 CDK2 TNRC6B EGLN2 PRLH PTTG1IP NFAT5 NCOA6 MAGED4B KCNC2 OPA3 HEXIM1 APP ABCD1 RIPPLY2 ACTL7B PWWP2B CSNK1D ANAPC10 TTN CBX4 SCLY CLK1 ZNF583 TCEAL4 TMEM255B SAMD9L PLK3 SLC44A4 CPSF4 ADAM30 SPO11 LEPROTL1 MEX3D C2 CXCL8 SEMA3C PLEKHH3 RUFY3 PMP2 H3C11 DLGAP4 PRPF31 OR2T11 TNFRSF12A IL33R LARP1 DCST2 KLF4 RUFY2 PRKACG H3-3B SLC1A7 SETD2 ZNF711 YTHDC1 YLPM1 ARMCX1 PAX3 NT5DC1 DENND4B HOXB3 ZNF721 ZNF761 CASK BRWD3 BARX2 DOCK6 NR1I3 MYCBP IFNA21 GNL2 PEX10 GOLGA7 ZNF318 HOXB7 CCDC60 RAD9A CFI IFNLR1 CNN1 ZHX2 BCAS4 TMX2 WWC2 FIZ1 DSC2 F7 VASH2 THRA GPM6A LRFN1 AQP6 FAAH2 CEBPB NAP1L3 DHFR SRR DLG2 MAP3K3 CYSLTR2 AQP2 ZFP28 MIB1 DCLRE1C UBE2J2 CCDC170 SUN5 TRIM28 ZNF486 ZNF529 TAS2R50 DCN ANP32A FCRL2 RPF1 PAM SRSF12 PDZD2 ZKSCAN2 SASH1 CYP7B1 KLHL20 TMEM63A CROCC ZNF429 TRIM15 PDGFRA BPIFA3 DKK4 SEMA6C SLC30A5 HSF2 AKAP5 DIDO1 CAPN11 ARHGAP33 UAP1 BEST3 LHX6 UQCC1 PDIA6 SHD USP49 LTBP1 PTGER1 RB1CC1 C2CD4B GALNT13 ELAVL2 BTN2A1 CDC42EP5 ZNF875 TOM1L2 TRIM23 CCNG2 SF1 TOP1 OR5AS1 CACNA1H HOXA11 CACNA1D PPRC1 TSPAN7 LRRC37B MTHFD2L ANKRA2 ADAMTS2 ZNF45 OSBP2 CEACAM3 RFX4 CSH2 WIPF1 NUP188 RAP1GDS1 DNM2 NIPBL CRP TDRKH OGFR ZNF71 MEGF8 TRIM33 BBX CTNNA3 CISD2 GLP2R ZCCHC8 ZNF770 HTR3D TCIRG1 WDR5B CYP11B2 POLR1F FERMT1 STK25 PHOX2A ALOX15 FEM1B DRD5 RSPH3 NDC1 AP1M1 RAMP2 CYBA LIPE POLA1 NRSN1 JSRP1 COL11A2 ATAD2B SMTN SETD4 ZNF333 IL6ST LRP4 DCP2 RYBP ZFP69B SARDH RALB MAGEL2 ADNP GNAI2 COL4A5 HNRNPU CXCR6 TET2 PHLDB1 TAS2R16 ATP6V1G2 PHKA2 CNOT10 ZNF775 DKKL1 IGFBP2 TMEM53 FOLR1 RPE EMP1 HSPA5 CDH18 NME9 ZNF211 DHX9 ZNF177 ILF3 SSTR1 FZR1 GABPB1 PDK3 FRMD8 PCDHA1 CCP110 CEP170B CELA3A ITGA5 GPR161 BAD SORBS3 OS9 CYP1A2 ZNF185 GK5 WDR89 FANCE DDX21 IL15 ZNF34 CLIP2 ZNF473 CDON TAAR5 PIK3R3 CXCR5 NAA38 SNX22 TNKS WFDC6 ZNF200 ELAPOR1 FKBP8 ANXA11 ZDHHC6 ATP2A1 ST6GALNAC5 ASB13 CLC MNMIP1 KRTAP4-1 ZNF680 IRF2 XRCC2 TIMELESS DDIT4 RPS6KA6 ATP4A TCF3 NACA RBBP6 GTF2I LAMC2 NUP210 PRAM1 GARIN4 MTHFD2 VWA7 FBXL4 RAX2 RO60 CRYGD IGFBP3 SLC12A3 LEMD1 C9orf78 ZNF112 CBX5 TNS2 RBP4 PHF2 NXPE3 ZNF569 CHST8 TBCCD1 GPR31 GLYATL2 CTCF KLK8 KCTD20 TRA2A KRT71 FOXB1 AP3M2 MAF NAT8 S100PBP SSX2IP FZD7 PDP1 ZFP2 PCDHGA7 DOHH GP9 ANKFN1 ZNF430 GTF3C1 MTREX SCAND3 IFT81 EGR4 TADA2A ARB2A RASL11B ITSN2 PLCG1 ADM2 ZNF334 ULBP3 GLMN CABP2 SPMIP5 AK5 FAM32A VN1R1 ALDH3B2 SUPT5H NXPE4 ZDHHC19 NAPA FAM193A ATP8A1 RAP1A ATP6V0A1 NMUR1 SLC12A4 ZFP91 RPL22L1 TIGD3 KCNB2 SNED1 OR52W1 ZNF710 FTSJ1 NEUROD2 SLC22A8 TCOF1 METAP2 CLDN15 LIG1 ADARB1 AFF3 SPRR1A PPP3CA ZXDC RDH8 C1orf116 EP400 ZKSCAN1 RHOF PRKCI ZFYVE27 ZNF337 NUP98 MAPKBP1 ZNF460 DEK CTF1 MRPS2 LCN2 DGLUCY ZNF585A C2orf69 SALL1 GABRR2 ETV7 CDC42BPG H4C4 AMACR FBLIM1 ACTL7A WDR13 SOX5 CCR6 SPEM2 IGDCC3 FCHSD2 HPS4 TMEM170A SKP2 FLNB NRSN2 UPK1B PRR14 MEN1 IFIT1 PRRG3 SOX4 ZNF285 ZNF180 GNA12 ARSD KLHL4 SERPINA6 SLC7A3 ZNF84 MCM10 TMEM259 KLHL25 CLTB LYPD3 LMTK2 LRRC59 TBCB NRF1 ZNF682 C14orf93 BAG6 NSG2 HIGD1B GLT8D1 GBX2 WBP11 JADE3 FA2H VAV1 PLCB3 OAZ1 MAP3K8 RBPJL EMILIN1 SLITRK2 PIP5K1A USP37 CUX2 INTS3 CD3E CEACAM7 ZFP41 PLP1 COX10 ATP8B1 CYP2C9 SLC33A2 TSGA13 BLK SYCN ZFAND1 RIN1 EPG5 CCDC66 CYB5R3 MTCL3 AQP9 GSKIP ANKS6 SPTA1 ARRB1 PSTPIP1 DCLK2 RUNX2 ITIH1 CEP57 CS MOB4 ENPEP STIL LAMB1 CALML3 MLPH PVR OSBPL11 ZBTB22 TMEM25 CTAGE1 RRH SLC13A4 PRRC2C NRL PROM1 MACF1 SLC44A1 LRRC75B NR2E3 HIVEP3 STX6 PPP1R26 MORF4L1 CDX4 EMSY MMP10 TREX2 KATNA1 TOPBP1 APOL5 SETD6 DISC1 OR10C1 GOSR1 CCL21 GAS1 BLNK NFRKB IL11 ACOT11 UBE2K SCAF11 CPSF1 DHX58 VIL1 GATAD2A PHIP DDX49 LARP4 ZNF823 PHLDA2 UBE2E1 ZSCAN5A GOLGA1 DDX42 CLPP RFNG AGRN OSBPL8 TRIM36 DUS4L CHD4 RANBP2 KLHDC3 ZC3HAV1 SEC31B CD1A PATZ1 MELK DDIT3 PAQR3 AK9 IKZF5 CCL11 CNGB3 NCR1 TUBAL3 HOXD3 CTSE CYP2C18 SLC34A3 GBA3 PCNX4 DAB2 ZNF227 ZNF654 TSKS AMMECR1L ATAT1 HMGB2 FGD4 TYK2 MAN2B1 EHMT2 SMC4 MRPL16 GFRA4 METTL4 REST PRDX2 NUP160 CUEDC1 HRK P4HA2 PCYT2 C1QB APOB MAGEA10 NMB MCAT PRADC1 AZI2 TFPT CRB1 NOVA2 PDIK1L THAP8 KDM5C MAB21L1 GIGYF2 DNAH11 FNBP4 GPR139 ASH1L ARID3B ANGPTL2 METTL5 CD276 CRISPLD1 OSBPL7 ZNF43 NKTR EDN3 RECQL5 TSPYL2 MRPL34 CLOCK DST ZNF592 OR52N2 TSSK2 APOL6 H2BC5 AFF4 LCLAT1 VBP1 ZBTB17 GCH1 PCSK1N ATP13A1 ACSM1 UCMA WHAMM ZNF398 POGZ TRAPPC4 TRAPPC9 ZNF146 COL17A1 ZNF675 SCUBE1 GJA4 HOXB5 GATA3 CPA2 HBP1 IGSF9B SSTR5 OR51G1 NTS CDK5R2 ZNF609 IKZF1 TTI1 AVP TTC33 RNPEP SERPINB8 CRCP SCYL3 TMTC2 GIPC1 UBE2J1 ZNF439 FAM24A TSPAN5 HNRNPD DPYD PRP4K CALML5 ZNF519 PPBP LSAMP EFCC1 FASTKD3 ATP2B4 SPX PPIL2 FAM222B SP5 ID3 PELI2 BAALC MYL1 ADPRS NLRP11 RPL26L1 ZNF26 OR2K2 PRRX2 IKBIP AKAP8L CCKAR NBEA ZNF784 NUDT15 TSPAN8 POLL NCAPG2 ZNF20 CEP41 PRR15L CCDC121 RFPL3 HAUS3 AGPAT2 NUDT9 SELENOI ARHGEF10L NRIP2 TRPM1 NIPA1 ZNF638 ZNF208 JADE2 SRRM2 LPP TXLNA KLK10 KDM2B PPOX CD3D CFAP418 RAPH1 MIS12 HRH4 GLB1L

Column: 41419_2023_5788_MOESM3_ESM.txt--Unnamed_62
Caption: on five independent GBM expression datasets for all the human TFs [33] (Supplementary Table **S2**)  Supplementary Table S2
Genes (1038): UCMA OCA2 PDE2A ALDH3A1 ZNF280C SLC30A4 ARL11 ZNF555 ZMYM2 MSL1 ZNF704 CEACAM7 MIEF1 SETD1A MOSMO ACOXL NUP205 SIRT1 MISP KIF3A USP6 TCF12 TSSK3 TSBP1 TYSND1 ADGRA3 SIPA1L3 CIZ1 CALCA CAPN1 ZNF347 TET3 ARHGEF16 ITGA11 COX19 NFYA ZNF281 RPS6KB1 EDNRA MAP3K13 CNNM4 FHIP2A HDAC4 RBSN SCGB2A1 APOC4 ZNF148 KCTD17 TSPYL4 NVL SNRNP35 TASL ZFP82 HRH3 AARSD1 CYP17A1 TTC4 HHIP CLEC1B GGT5 EIF2AK2 STYXL1 HTATSF1 EPN3 CYP2S1 KMT2C GK2 PNISR TROAP CPA2 FKBP11 IQGAP2 ORC5 OVOL1 HS2ST1 CCDC170 NUDT4 EGFLAM SEMA4C PITX3 REEP1 ACE DCST2 SH2B3 CAMSAP2 PIGA KRT7 TRPM7 MAGEA10 PTK2 FRAT1 NXN CSF3 BPI UNKL SPATA12 TBKBP1 TMEM79 TCL1A GLCCI1 RNF103 NRF1 MEOX2 BTN2A1 LSM14A SESTD1 RALGAPA1 LDLRAD3 KLK8 C19orf53 KRT33A SLC25A28 TUB DDB2 TRIM33 GABRB1 ZNF154 NIPBL CST4 LCE1D PRR35 INHBB GLYR1 PLCG2 MYL1 MMP25 CD70 PPY ADGRL3 LMAN1L TTC7B SLC27A1 ANKZF1 DNM3 MAML1 SF3A2 PLTP GOLPH3 IDUA PAX8 ANKS4B SF1 ZUP1 TKFC ZNF146 ZNF629 TUBB DNASE1 HOXA11 CCN1 REM1 EPO SPX GON4L OGT ASB12 LCLAT1 SCLT1 POU3F1 TAL2 FARS2 BBOX1 B4GALT1 XDH EMP1 AZI2 PALMD GNE ADAD1 C6orf15 LMX1B ADRB2 THOC2 MAZ GTPBP1 RBMS1 VDR DDX41 CRY2 GARIN5A ST3GAL1 INSIG2 MIDN TRO GEMIN4 HOXB1 VTA1 C17orf100 ZBTB33 ZSCAN25 CACNA1B KMT2A LRRC58 CLVS2 ITPRID2 CYP26A1 CCDC14 CPLX3 CRX NPM3 GNAI3 ASB3 PILRB FBN3 ATRN DNAAF2 TSGA10IP HSD17B14 TSHZ1 SERPINB13 TREX2 TFB2M BRCA1 MGAT1 PCDHGA3 RNF207 ZNF667 DSPP SPECC1L POLD3 CDX2 ARL14 ATM POU2F1 CHERP PCED1B BRF2 ZNF175 DNMT1 SERPINA4 RAI2 GTSF1L HYOU1 KCNC2 FAM163A UMOD BCO1 SMCR8 SPATA31E1 CACNA1F TMEM39B KDELR1 GPBP1L1 TPR ZNF624 TEX30 EPPIN TTC17 AKIRIN1 KIF12 CRLF2 AVL9 MCAT KAT2B RBL1 KATNA1 ALG13 BET1L PRR3 PLEKHH2 GRINA SNX20 ALPI TTLL10 AQP3 FAM111B PDHA1 ADH1C PERM1 PARVG OTP AKAP4 PEX12 USP1 KIF13A UBASH3A SOX12 JUNB ZNF26 RNGTT C1QB SGCB ZNF227 ZNF117 RGS16 ABCE1 DHPS LTB4R2 DOCK7 HOXD12 CABP2 DROSHA UNK HNRNPA0 POFUT2 PHF2 KLHL23 NDRG4 DPYSL5 ZSCAN21 CEP44 RBM42 MALSU1 TP53INP2 VPS13D ZNF610 CA2 SLC39A1 CCR5 SUPT5H AFF3 TIAM2 G2E3 CXCR3 LACRT ZNF32 HSPB6 C5AR1 SUGP2 ADAM28 PUS3 MIB2 CAND1 HAND1 DNAJC9 USP3 ASNSD1 YAP1 CYB561 IGBP1 BRD7 TYRP1 CSF1R POLR3D MNMIP1 AVPR1A ZNF646 ERF HELZ2 SLC24A5 GFI1B CCDC63 PSD2 SIRPB2 CLDN6 PODXL DNTT WNT1 ZNF398 ZFP28 CERT1 MRPS33 LIN28A GCA PDZD7 FLYWCH2 SDHD DCLRE1C CD247 TOR4A MAP3K8 FOXC1 RASAL2 DENR AMMECR1L PEX1 OR10H2 FANCG MRPL48 NUP42 SLC44A1 HSF2BP ZNF285 TBC1D31 ICAM1 LMTK2 CD300A THAP12 PNPLA6 PIAS4 CD38 CREB5 SNX21 WNT6 CCDC80 DBT PGM2L1 ZNF334 PPT2 CCT8L2 DNAH3 KDM5B SLF2 OR6B1 PRKCD VCPKMT SLC35D1 GSK3B IMPDH1 MIS12 RSBN1 SYT2 TRMT13 BMS1 LGALS12 SERPINB1 TNPO2 TFCP2L1 KIDINS220 EGFR VPS72 DET1 SLC30A9 SLC66A3 TACC3 SHQ1 SDC4 SYNGR4 DTX3 TSPY2 TOP2B CDC14A CEP126 SLC30A8 LARP1 OR6A2 PAG1 HDAC1 CPSF1 ZNF488 NOVA2 HRC MBD5 HMGA2 ZZEF1 ARSD TULP1 PACSIN1 KLK11 USP19 IKZF3 SLC2A11 MME SH2D3A TIMM21 UPK3B PLAGL2 BHLHE23 ZNF789 FAM151A VIRMA STRADA ZNF45 SLC25A2 KIZ GPR173 ADGRF5 SULT2A1 DCAF7 PLCXD3 TACR2 FBLIM1 OGFR COL26A1 ZNF395 CALR3 TTC5 PPP1R8 ORM1 RFX4 ERRFI1 DAAM2 PDZD8 HINFP CYP1A1 SRSF2 ZNF160 CHD7 N4BP3 KRT12 ARAF SMAD4 BRIP1 PDZRN4 SLC6A9 C6orf58 MSTO1 ZNF599 GNG7 AJUBA RBM39 DSCAML1 CXCR5 GPA33 HAO2 PUM2 TSSK1B NEUROD6 RNASEH2B CAPRIN1 CLU ZNF721 INSM1 ZNF485 ZNF275 ZNF569 ROBO4 RPL15 PIKFYVE BTNL9 TEDDM1 RAB11FIP1 INF2 SMAD1 C17orf75 PHF7 NTAN1 NTN5 WDR20 PPAT BTNL2 ZNF300 ALPP OR51I2 ZC3H12A PHF8 ZNF415 PPIG TUG1 XRN1 TTPAL CUEDC1 FOXS1 ZNF532 KAT7 ZNF461 CA3 RAD51AP1 CLPX DCAF6 RAP2A A4GALT TMEM41A TAL1 ZFP64 AMPH TSPYL1 PIK3CA RAB34 WDR36 TYROBP LTAP1 HEATR9 HOXC4 ZNF391 DNAH11 TP53INP1 VN1R1 GC FRA10AC1 TK2 REST OR51A7 MRPS18C GLG1 FNDC3A IREB2 MLLT3 MPZL2 SNX12 ALOX15B ZNHIT6 IPO4 CRYGC AGPAT2 SACM1L ZSCAN2 SARDH SMARCE1 RASA1 PDIK1L PRG2 MYNN PTMS SLC25A40 RPS5 ADAMTS9 CLK3 STARD6 EZH1 ZNF675 FSHR STK35 BMI1 C2CD2L COL13A1 ZNF490 TMEM106B CCDC28B CD6 FMOD MYL4 MED30 THSD4 KCTD12 C1orf116 ZNF248 TMEM50A MRPS23 NISCH ZNF75A TENM4 NFE2L2 TMEM38A C22orf15 SCN8A ZNF280A IL15RA COX15 POLR2E TSPO2 ZNF670 MEIS2 PANX1 HMGB1 NELFA LUZP4 PHLPP1 ZNF426 ARL15 GSK3A RREB1 CENPB CNIH3 SPDYA KITLG ZNF14 ZNF430 ZNF155 CBARP PNPLA3 RFTN1 CHGA ANKS3 FBXL16 SHMT2 EGLN3 ZNF77 ZNF700 SPMIP8 ZNF197 BMP3 NTRK2 POU3F3 TNNC2 ZNF202 POC1B PCSK9 PRPF6 DHX35 OMP MTIF2 PLXNA1 ZNF397 IPO8 PDPN COL28A1 HOXA10 RESF1 CALM3 PKNOX1 ECPAS H4C5 IARS1 PCNX4 TMEM158 CDKN2A POFUT4 FAM161A TMC8 NANOG DUSP16 BBS1 TCERG1 VEZT GJA10 SUN2 TRIM24 FRS3 USP42 CMTM7 CHD1 CD1A SAMD13 RUNDC3A RNF144A C1orf174 FASTKD3 FBXL12 DCT EEPD1 PANK1 SLITRK6 PHOX2A ZNF676 ARMC12 ENTREP1 SPATA17 LAMB4 GAS1 GTF2I USP10 GPATCH8 MCM5 MEGF8 WDR82 ZNF225 PDAP1 DKKL1 OXER1 FAT2 USP2 ETS1 ALMS1 ZNF654 RASL12 FZD3 ASPH MANSC1 FANCL UNC5CL ZNF467 EVC2 SORBS1 H3C3 STARD5 MPPED1 NCR1 RGS10 ZMIZ1 KIF3C AFF1 EXOC3 MOB1B HNRNPF CKAP2 MED13 ZNF85 RHOQ ANAPC4 AKT1 NRG2 TNK2 MANBA MXD3 C4BPB BSND NAE1 ADRA2B SLC12A6 STT3B TCF7L2 HMGCS2 MTRF1 SRC ZNF112 GRIA3 ZNF823 SLC44A4 MYH7 APOF AKR7A3 CACNA1I SOX14 TRIM56 ANTXR1 CSNK1E DMTN ZNF594 TTC39A SPEN CEP68 DCLRE1A FAP BUD23 NAP1L5 ZKSCAN3 FUZ ZNF606 CCDC70 CHRNB2 PPP1R18 MMP3 CDCA8 TMEM263 CBS CEACAM6 BRAP UBA2 CAMK2N1 EMC8 FNBP4 ZNF208 RFX7 MAGIX MTCL2 LRRC1 DNAH9 CHRNA4 DCBLD2 ZNF3 RAB40B CAMSAP1 ZC3H4 CCDC6 ANKRA2 ZNF559 CBX1 ZBTB9 COL4A6 CBLC ZBTB20 EIF2S1 MAP4 RBM10 LUC7L2 RAPGEFL1 TRAPPC2L ZNF573 VGLL1 CD48 ALAS2 VEZF1 MFSD1 RSL1D1 LUM LIAT1 USP51 DDRGK1 NCOA6 KRT3 CLK4 CUL4B ZNF133 PCP4 RPL3L ZNF439 POU3F2 SNRNP70 MDM2 FABP2 CHSY1 CARD14 HSPA12B CPSF3 MED12 RSRC1 ZNF653 DTWD2 DNAJC13 PPP2R5D ERCC3 KDM3A PRSS21 BDKRB1 RALBP1 CEBPE GRM2 RAB3GAP1 RBCK1 AFF2 TNC MSANTD4 NXNL1 GH2 SLC28A1 SURF6 DDX28 LYZL2 GUSB DDAH2 ZNF875 MASP2 SMARCC1 SRSF8 ILF3 TBX6 IGF2BP3 ART5 PRTN3 ZNF260 GAB1 ZNF615 CFHR5 ZNF696 WDHD1 RAB14 ZNF211 PYY FBXO34 LMTK3 CCNJ SLC1A6 GFRA4 CDH9 PIGK GCM1 KLF12 USP33 NUP54 PFKFB3 SLIT1 TRA2B MR1 DEF6 ACTN3 MLNR RNF20 SENP6 HLX RARA WNK3 RBM4 FCGR2B ANKRD42 MYDGF PRRC2A RMND5B OGDH GBP1 SEPHS1 ASGR2 KPNA6 CYP3A4 ORC3 C8orf33 PLPPR5 NAP1L3 NCBP1 HAT1 CCND3 SPDEF PTOV1 FOXA2 OPA3 ZNF587 DUSP8 ANKRD9 DOHH ANGPTL7 KLK12 DNAJB14 C8B EN2 DLL3 SLC25A32 SV2A GALNT4 SP2 COX4I2 PRRC2C RAP2B FGF22 SLC6A17 SUCO CARMIL3 MTO1 HNRNPUL2 SHISA4 IFIT3 MPZL1 ACTB CPAP GJA3 ADRA1A C1QTNF3 GOLM1 SPANXC VIL1 DGKE HSPBAP1 KRT85 RIPOR3 RC3H1 MAG RAX HSPB9 HCAR1 ZNF254 TBL3 RIPK1 RXRB PPP2R5E BTG3 GALNT5 AMN DCAF10 SUZ12 LRRC36 CASD1 GBA1 HCFC2 C3AR1 REG1B CDON ULK2 ISLR DGKZ EPHB3 CA11 SV2B CDK19 TRIM15 MYO6 BRSK2 RNF128 FAM76B TNFRSF1A CSF3R MAT1A FAXDC2 CCIN HOXA4 LEPROTL1 NCR2 GABPA RPL13 BUD13 ZBED3 ZFP37 DUSP10 SORCS3 KRTAP5-1 FAM47B ATXN7L1 SIKE1 FERD3L FIGN

Column: 41419_2023_5788_MOESM3_ESM.txt--Unnamed_63
Caption: on five independent GBM expression datasets for all the human TFs [33] (Supplementary Table **S2**)  Supplementary Table S2
Genes (1003): BAMBI FGFBP1 ZBTB24 NFYA IFT52 NEK1 TROAP ZNF653 ABCA2 HERPUD2 PRRC2B SSBP3 SOD2 ZNF75A ZBTB37 KLRK1 TPRG1L MBD1 CREB1 CRTC1 MAP4K3 TEX2 IFT140 SLA UBE2R2 DAZAP1 TMC3 PIAS4 UBE2D4 VPS37B TNXB PCDHGC3 RAPSN ITGA9 SFSWAP OR52B2 GIN1 DCAF7 ACSBG2 ZNF397 TPST1 NUDT1 SPCS3 HYCC1 ASB12 MYCN TSEN15 CDK10 NUBP2 PALB2 COL13A1 ADAP1 PIKFYVE MTHFD2L GNL3L SMAD2 ATP2A2 CYP11B2 RIF1 NT5C2 CTSC TMPRSS4 DMXL1 DVL3 DEFA6 PITX3 RPUSD3 FHIP2B UQCRB ZNF792 OPRM1 SPSB4 KIDINS220 ATM CD3E ZNF639 SLC22A8 TXLNA CHD7 LRRC28 PGM1 OMD POLI KYAT1 CS THAP12 ARHGAP18 E4F1 CACNA1I PKNOX1 ZKSCAN2 HOXA3 PSMA7 MAVS LCE1D TMEM161A RPS20 ZNF84 NETO1 RABGAP1L MAP4K2 DYRK4 ESRRA DIO1 ARHGAP33 VASP KATNA1 HDAC5 TTC28 CRB1 CHERP ZNF358 DCLRE1C HSD11B2 TMEM109 ZNF74 CHMP5 GNA14 YAF2 XPNPEP1 AVPR1B MPHOSPH10 SH2B1 H4C7 C22orf31 CASP6 CALML4 PNLIPRP1 ZNF254 TAF5 RAF1 GABPB2 MSX1 ZBTB17 YIF1B HEXD CHPF2 AVPR2 TNNI1 PLSCR2 RBM15 GKAP1 POLD4 EML4 STK36 ZKSCAN7 MTFP1 SLC41A1 CNOT2 VCPIP1 SPINK7 ZNF143 ARF1 GRB10 SACK1A RBBP4 MIEF1 ZBTB35 NFKBIB TMEM71 ZNF431 C1orf116 TSSK2 SLC17A3 GLYAT SUPT5H INTS15 CELA3A FBLN7 CYP7B1 VPS50 CSH2 FERMT2 KLRC3 CABIN1 CAMSAP2 CD52 PFAS CAAP1 ESRRB RHBG BRD7 MOB4 GUCA2A CSF3 ZNF837 VWCE TTPAL CDHR2 ATXN3 POU5F2 RAB20 ARIH2 MBD3 CCDC93 CFTR C1QTNF1 SPAM1 ZNF678 MTO1 ZC3H14 FBXO24 VCAN OPN3 TNFAIP8 BCORL1 LHX5 NUTM1 POLR3F PCCA PHYHIP SIK2 SNU13 C20orf204 CORO1B TRMT2A PRDX4 TAF8 BAZ2A RUSF1 GON4L SLC22A1 RNF38 SOCS1 C19orf18 MAMLD1 CCDC9 NBL1 EIF4G3 ZNF133 NADSYN1 RBBP8NL ECT2 GPR161 H4C13 KCNMB1 JARID2 SPMIP5 H1-10 TACSTD2 VPS26C ADAMTS2 DSCAML1 AGPAT5 DROSHA MVD MAML2 FLNA ZSCAN16 HP1BP3 C11orf16 RALYL RBM25 SCNN1A KDM2B PDCD11 ZNF274 AKAP17A MARCKSL1 SCN3A CDON N4BP2 CETN1 GLMP PVRIG GGA3 FMN2 CXCR3 SLC22A11 RGMA APOBEC3F GPR39 HPX UGT2B10 FOXC1 TRIM15 NPC1L1 METTL22 AFF3 CES1 SLC39A6 RHOJ KLHL32 FAAP24 CEACAM19 GNL2 ALDH1L1 ELAVL4 DDX20 MKS1 CDX4 XPO7 PTTG1IP ZNF324 ZNF556 ZBTB20 DAB2IP DAPK3 SKAP2 CIMIP4 ZNF669 LUZP2 CDYL CHML ZNF175 SCN4A CEP57 SH2B3 ARMC12 GTF2I IDO1 DGKH SAXO4 TBCC RCC1L PIK3C2B MAP3K2 IL1RAPL1 NXN RYBP TMEM94 OLFML2A TARBP1 CHRND MCM7 PPP1R10 LAIR1 PIGN TLR7 CNTN2 CUX1 SYCP1 AGPAT2 ZNF260 NOTCH2 CYP3A4 ZNF160 ZFYVE27 OR1A1 G6PD DPPA2 ABCB6 IAPP EFCAB14 GDAP1 LHFPL6 PHLPP1 LRFN3 INPP5B CEP15 SETMAR MARK2 MTM1 SLC25A16 FSAF1 GNL3 ZGRF1 AIP CKAP5 RGPD1 HOXC11 GRM4 ZNF426 VPS52 TP53BP2 IGFBP4 VPS13A ODAD2 P2RX4 IFITM5 CDCA8 SLC30A10 ALDOB S100A14 ZBTB40 CDH11 DGKZ AMN PCGF2 TRIM23 ZNF569 ZNF823 TMEM45B L1CAM DDX6 CC2D2A CD37 SLC35D1 CSF1 KIF1B SLC52A2 CRYM ARHGEF10L ZNF428 CKLF ING3 PAPOLA ADAM29 MS4A2 GANAB MYNN PBK ATXN2L LMX1B CPN1 CLK1 SPHK2 CARD11 ZNF484 HDAC7 IFIH1 MCF2 POGLUT3 CHGB APOA5 SDS LCMT2 INTS4 PAGE1 MOAP1 AHCTF1 CEP112 LCE5A SH3BP1 NEDD1 PIK3R3 BMPR2 TLE5 GNGT1 CCND1 PCID2 ORM2 ING5 WASHC4 NCAPH LATS1 CYP4F2 COA5 SCAF1 ZNF662 GSDMC ZNF45 ARMC2 PLD5 ZNF418 IFT54 CLPP CALB2 ECE1 SMG6 PNPO G2E3 RNF217 ELP1 UBAC2 XRCC5 SYNJ2 ABL2 MBOAT7 PADI1 DGKQ AGO1 TEX36 DHX33 ATP11B ACADS CD79A ZNF440 CYP2E1 MCM9 AGRN ZNF800 GML DPP3 ANK1 DPH2 PPP1CA LARGE2 HOXC9 FASTK NCBP3 ASCL2 ZNF345 DDX1 MSTN CRAT NDUFA3 OLIG2 POGZ EIF5B CHRNB2 BORCS7 ACTL7A ASNS CNDP2 HMCN1 ZEB1 KLHL2 FGFR3 UPF1 KCNK2 CDCP1 NUP54 ZDHHC18 CABP4 SMPDL3B APOA4 ZMYM4 OTUD7A OTUD4 COA3 CCDC112 RNF20 IFNLR1 FGF4 RRN3 ERLIN2 CDH2 SIRT3 CXXC5 ZC3H8 DEPDC1B ZNF181 ALX4 PIAS1 UBTF SERPINA6 ARPC1B TBCB NDC80 TENT4B METTL4 NFIC VBP1 PARD6A DYNLRB1 PIEZO1 MAFA IDH2 H4C3 SF3B2 GATAD2A THOP1 AVPR1A ZNF559 RFNG GAB1 AKTIP ZNF296 MIA2 AQP8 ZNF670 RPGR PALM NCOA6 CCKAR DCK TLX1 EIF3E SLC25A40 ALS2CL MAFK ITPRIP TMEM181 MYH9 ARPC5 SCAF8 GOSR1 PNMA1 ZAN DCAF8 MC2R RXRA MCL1 RBM15B EFNB2 MEIOB EIF4A1 MID1 RSPRY1 LDAF1 SLC24A1 ZSCAN9 TINCR TGM2 LLGL2 OTUD7B MAP3K10 ABTB1 FBLN5 OCA2 COL7A1 PHKB GP2 TNFAIP6 FOXN4 CLASP2 NCOR1 SLC25A21 SULT2A1 BLZF1 CHM PPDPFL SLC6A14 OR9G4 IL13 MIPOL1 IRAK4 ZNF555 IBTK SH3BGRL3 CA9 CCBE1 H1-8 TNK2 FOXO4 TAF1B CA6 TMPRSS6 DDX39A RALGAPA1 TCF12 ZZEF1 AK2 GBP2 RBL2 NAP1L4 TMF1 KAT6B KCNQ2 WDR36 CHAMP1 CD6 ZKSCAN5 ZC3H18 AP3D1 SPC25 RBP4 EFCAB6 SBNO2 PTPRM OPRL1 PRR30 RNF207 CD96 BCL11A CRYBG3 APPL2 ZNF416 AMBP ATP2A3 TPX2 NOP58 CIB3 TIGD7 TAF5L MGAT2 CLK3 ADGRA2 SCAF11 C19orf25 SMOC1 ADAM11 SLC45A3 TEX10 EIF2B5 TP63 RBM34 ILF3 PTRH2 DUSP6 AP5Z1 GSTA4 PPM1B ZNF230 C2CD4B FGF3 ZNF510 REM2 FYCO1 RASL11B RIMS3 PYCR1 RAD52 ALOX12B POGK NEU3 SET SAP18 LCN12 SLC22A14 TUT4 PRR12 CHPF CETN2 IRF3 H3C8 ABCG4 USP54 LYPLA2 TIMM44 SLC30A9 CFP ADRB3 SNAP91 PARP11 FKBP8 NPAT ZNF239 PARD3B UBAP2L MYO18B SGSM2 ZNF709 MAGEA4 MEX3C CCDC97 TARS3 CEACAM6 LMTK1 GRIA4 MAP3K4 ZNF562 ADNP2 DGCR2 HS3ST6 TIA1 ASAP1 SLC5A10 HAUS3 CDKL1 IER5 RGS9 HNRNPLL MRPS7 OSBPL6 KISS1R CHRM4 CLDN9 CCL16 CAVIN1 PLA2G2E LUM CSNK2A2 MITD1 HDHD5 MUC13 SMC4 CACTIN GGTLC1 CLK4 ARHGAP10 DUX1 SCN2A NOL4 ATP13A5 LAMC1 ARHGEF10 ONECUT2 VARS1 ICMT ZNF234 ATAD3B JUND PTGDR2 PDE6C ATP5PF UMPS NFAT5 TGFBRAP1 HDGFL3 AAK1 CD7 FGF22 KDM3A DNMT1 PDE10A CILK1 CHRNB1 VPS72 FCGRT PHF2 THSD7A NR2C1 SCARF1 ZBTB18 RBFOX2 FOXN1 PRRT2 RHO CEP85 ALDH18A1 VAX2 CIPC CHSY1 U2SURP STRN3 TRMT61A NAE1 CCL1 POU4F3 HPS4 SNTG2 NSUN7 PLK3 SEMA6A ZBTB34 LIMD1 MTNR1B WSB1 OR10H3 SYNPR PEA15 TENT5A NLRP1 PIM1 RNF216 TFAP2A HERPUD1 ACTL8 BCL2L14 CASKIN2 TP53TG5 MACROH2A1 LECT2 SP2 OR1D2 TOP3A TBX6 YLPM1 ALPL PLEKHM1 ARC MICU1 PDXP STATH KCNK15 CISD1 IL1RAPL2 EIF3H FAM135B NECTIN1 GLI1 DENR KRT2 MTNAP1 MDK ADM2 ORMDL1 ZNF7 ZNF791 ERBB3 CARF CCNP PLEKHG5 ZMYND8 PDZD7 YOD1 MACF1 TERT CLNS1A PLK1 TAB1 MTA1 IRAK1 MASP2 HAPLN3 TAS2R19 OR7C2 LAMB2 ZNF85 C3 THEMIS2 MEF2A TMEM131 DNAI2 TMOD4 VDR SPOUT1 PDIK1L CMKLR2 CCK MYADML2 E2F4 CPXM1 MYD88 WDHD1 ZNF486 CSNK1E GFRA4 SNRNP70 GTF3C2 OR51I1 RPS4X NOTCH3 PSMB5 POLQ BHLHE41 PMEPA1 ZNF354B SLC34A3 ADRM1 FGF10 SARM1 LCOR RHOXF1 MMRN1 ADNP TBL2 MEX3A BTN1A1 SIX3 FANCL YTHDF1 HOXA10 MATN3 ART3 NXF1 ZNF99 MICU3 RPA1 PRAM1 CHFR ZNF174 ANKRD17 OGFR FZR1 SGTA TNR SLC39A8 SAMSN1 DCTN4 TP73 RPAP2 MAGI2 KLK13 NECAB2 TAX1BP1 GLI4 CASP5 TRAPPC2 AFF1 STON1 SEH1L CACNA1E USP25 POLR2K SRRM2 ZNF711 KSR1 TYMP ROBO1 SLC43A1 USP37 NDUFB7 CDC42BPB GOLIM4 ZNF614 ZNF558 RRBP1 NRIP1 TESMIN ERI1 LRIF1 GID8 ZNF689 XPO6 FAM163A MED26 ARK2N CD300A STAG2 ODF4 TTC21B CACNA1B STC1 MAGEB2 SETD2 HAND1 PAK4 EPN2 RFTN2 CDSN ZNF138 FOXRED2 PSMC3 STK11 SLC16A3 ZNF585A PRPSAP1 PER3 PRDM13 SMARCD3 TAL2 PAX5 GAS1 MEN1 ZNF554 OTP SLC1A5 ARHGAP29 GGA1 SPON1

Column: 41419_2023_5788_MOESM3_ESM.txt--Unnamed_64
Caption: on five independent GBM expression datasets for all the human TFs [33] (Supplementary Table **S2**)  Supplementary Table S2
Genes (1029): PCDHB10 TARS1 NCOA2 CUL7 CPNE4 GPR161 SUCLA2 VTI1A SLC38A7 ZNF211 ZNF711 RPL3L GALK1 RMP64 UNC93A BCORL1 DHX36 LZTS1 GALNT2 CTRL SLC39A6 ZNF610 HTN3 PPP1R26 DDX54 PAX5 NEK6 RNF123 MPLKIP RASA1 CEP192 UBR7 KPNA5 MRPL49 KCNJ8 ZBTB40 PARP11 ZC3H4 KRT38 CEACAM6 PPDPF VCL AMBP TBPL1 SLITRK3 EPB41L5 MUC2 C1QL1 USH1C ZNF362 SLC22A11 ACVRL1 TMEM267 LRRC17 FOXG1 KMT2A ZNF3 FOXS1 TRIM73 PRKAB1 MYOD1 PCNX4 SPDEF ZNF91 ADAM29 RPLP1 NCAPG STX6 SNCG EVI5L PANX3 C19orf18 GCN1 CLC FAM110B IL34 FGFR4 GBP3 PTGIR ZNF793 DMWD ATP7A NFXL1 MGAT4C SELPLG NANOS3 ZNF83 TBC1D5 FOXL2 TJP2 PSD4 WNT5B ADAM20 ZBTB44 BFSP2 ING1 PMM2 IL24 SIRT1 ARL6IP6 EGR1 SLC17A6 CARD16 PTPN13 ZNF280A CCND2 SPARC SLK ZNF644 EID1 EBNA1BP2 CHAMP1 TM4SF5 SPRED2 RICTOR CASP12 RANBP10 KIF20A KMT5B SCLY INSL3 ATXN2 ATP2B3 VEZT FOXC2 BMP1 HTR3A CHD5 CSRNP3 RLF ASB3 BTC APOA1 CILP2 TLN1 PSMD3 KLHL2 DDX39A HELLS EPHX3 NKX3-2 KRI1 SOAT2 PCSK9 SOCS4 ZHX3 PSMB1 ZNF691 EIF4G1 UBE3A DGCR2 FAM53C CRMP1 COPA SSH3 KMT2E FAM50A LRIG1 LCN15 HDAC5 SH3BGRL2 LSM8 CRTC3 ELAVL2 ANP32E MAPK8IP1 ART5 RNF180 ACSM3 FLRT1 ORC2 CILP SELENOP RBM7 ALPI B3GNT8 C3orf18 TUBA8 GYS1 SLC7A9 PCYOX1 TNPO2 RAB3D NOX1 CLDN3 ADGRF5 BDKRB1 C22orf31 SYDE1 GNG13 PTPRM ENTPD3 CCL1 PAQR4 GALNS ZSCAN26 NGLY1 ZNF292 DTD2 RWDD3 TP73 BAHCC1 REEP5 TSPAN10 SCML2 GNAT1 CFAP43 SCPEP1 HIP1 TCL1A ESRP1 PDZRN4 FMOD KLHL27 VBP1 DSCAML1 TRIM31 TTI1 RUNX2 DCSTAMP RAB42 DNAJC14 RANBP2 FBXO5 CDK5R1 FZD7 MC4R ZNF805 PSPN UBXN1 IGDCC3 PJA1 ITGA2 BTRC GPR135 GINS1 CHRNA4 PRND PHETA2 PTPN14 MYBPC3 TOMM40 HACD2 SCP2 CALML5 CEP72 SFPQ ATP4A FIZ1 OGA OR52N5 LSM14A SCN3A TAS1R3 DNASE2B ASAH2B MEF2D ZNF492 TRIML1 CD8A EEF1A2 ZNF354A ARRB2 LENG8 MTMR4 SLC44A2 ZC3HC1 POLDIP2 TYRP1 ZNF766 TMPRSS5 FGFR1 CDK3 CLN8 PDZK1 CHRNA2 SIX5 YY1 KRT74 CD5 MTNAP1 ZNF320 SLC19A1 CFAP91 SLTM POLR2B ZNF227 GON4L MYH2 RIF1 MYCL USP11 CSH2 DCHS1 AVP PLLP KLF6 DDOST MYD88 KLHL24 AAR2 PGBD1 ZNF652 TPSG1 SERPINA11 ITGA5 LBR CEACAM21 RTL6 GLRX C10orf67 SOX2 CHST14 TSHZ3 ATP13A1 CDK2AP2 TBC1D21 ATR PTGDR2 MAK NDUFS7 TAS2R16 NR2C2 CCNT2 GPR146 MAZ ZNF512B AMH PLAGL2 POM121L2 LPIN1 ZNF140 PARM1 PCOLCE TAF7L EFHB DRD2 CRY1 CEP170 IL1RAPL2 ALDH1L2 NTSR1 SPNS1 NDC80 CSNK2A1 B3GNT6 AHSP H1-0 IL2RB FAAP100 DHH NUP210 ACAP1 C8B MYL11 MCCC1 IDE AARS2 MOSPD1 ITGB2 PIGW HOXA10 EIF4ENIF1 CAMK1G TMEM254 MACF1 IGFALS NEMF CACNA1S CHORDC1 PARP1 ANAPC16 KDM2A OR5I1 PAXIP1 IKBIP UACA RALGPS1 FLNC SLC26A3 SNRNP27 PIEZO1 LRRC66 SAMD4A SNX18 CYP2A6 SARM1 AP2B1 DDX56 IFITM5 VPS4B GNRHR PLD4 PKD1 SATB1 NUP107 CEP112 CLK3 SPG7 LIF DNPEP CDT1 PCMTD1 ERI1 CHST10 RNGTT MROH2A CYP2C9 PUS7L LDHA FBLIM1 BCL6 GAL3ST1 ZNF555 BRICD5 CACNG2 ZNF681 BTBD2 WASF3 ZNF10 UPK2 PIP4K2B CTCF BTAF1 ZNF561 PTDSS2 IPCEF1 COL15A1 PPIF DHX40 ZKSCAN8 HIRA SOX10 HOMER3 PDCD11 BTG3 NARS2 ITGA8 VEZF1 CCDC8 CDH4 PRSS16 CTC1 VRTN RC3H1 ZBTB17 SYNGR4 LDAF1 C3 CDC6 NUDCD3 VGF WBP4 MEGF8 TMPRSS4 ZNF446 IRF1 RCC1 PIKFYVE OXT DNAJB6 GPR45 HOXC10 DOT1L STOM ATOSB DICER1 CCNB1IP1 SNX15 KCNMB2 SSTR1 FOXB1 ACAA1 PDE7B SH3BP2 KRT14 LYLDT1 BPTF HNRNPU ADGRG3 PUF60 TRO PIH1D2 HFE DGKD PYGB HTR7 MIEF2 NR0B1 CHAC2 OR52A1 UBN1 BCS1L TBCB CDKN1A CDC42SE2 AMELY PURG CREB5 GNA13 BTNL3 AGPAT4 LRFN1 ZBTB21 SOX21 TRIM47 OIP5 HOXC4 TMEM71 PODXL2 TBL3 SMN1 SMAD6 TAOK2 TOM1L2 TGFBRAP1 GSTM5 RBFOX2 FCHSD2 ZNF416 COL27A1 ADAMTS6 GJD4 ZNF496 ZNF507 OSR2 CHMP7 PYCR1 ARL9 ANKRD1 ZNF442 CBY1 CYTL1 PARP2 BCLAF3 RASGEF1C BNIP2 ILRUN POLE2 JADE3 ZNF582 IGFBP5 ZNF20 NAP1L4 CEP57 SLC22A12 CHD4 SORT1 DET1 MYT1 DSG3 KLHL31 CSAD NMT2 KRTAP13-2 NUP35 RBM12B ILDR1 SH3GL3 MAP2 DNA2 CTSG H3C3 RNF208 MEX3A SFRP2 DKK4 RGMA GARIN4 BTNL2 MORN4 ZNF680 ZNF417 RBM11 NF1 CPSF6 AGRP H1-7 FAM204A NAT14 SEC61G SPTLC1 SHANK1 PACS1 CLVS1 KIAA1549 ATOSA POLR3E ITSN2 ACE2 TMEM131L AAAS C4BPB CD19 MYRIP ALPK2 SMARCA2 PRAMEF8 DUOX1 YWHAE GSK3B ASCL1 GORASP1 PRB3 ZNF225 SYN1 DLGAP2 SCMH1 VPS37A APOL5 RANBP1 ZNF43 GIT1 TENM4 ANKRD50 CASP6 ETV6 MYF5 SLC12A3 NAA50 CAPN11 TRIAP1 TESK2 ZZEF1 ZNRF4 TMPRSS3 ZNF177 HBZ ZNF484 RAB11FIP1 MYH9 ESCO1 HNF4A ZKSCAN7 ZNF562 H2AX ZNF747 RNF135 STMN2 PLXNB1 PURB SMAD5 RBBP5 ELP1 SNW1 POGZ GNAS LETMD1 CEP162 TP63 ZNF197 GPN1 JAG1 EPPIN MMP1 SLC22A7 MPND CLIC4 DNHD1 ZNF148 ALDH3A1 CRYBB1 TAOK3 ALOX5AP LIN54 ABCB11 SEC14L5 PUM2 PARP10 TRIP12 L3MBTL3 CASP8AP2 CIROZ MMP10 ASPNAT GH2 TLE5 ZNF189 NRXN1 FNDC8 OR2H2 IRS2 CD44 FAM120C NKAP ANKHD1 MYH4 LMF2 PRUNE2 PRSS21 ARL4C KLF16 CHERP CATSPERB MED21 CECR2 ZFP62 GRK3 KBTBD12 EXOSC5 CYP2A13 DCTN4 PBX1 MOAP1 UGT2B7 PRXL2C GPLD1 MED28 CCNG2 ARMCX4 ZNF486 CHD1 KLHDC2 SLC17A4 PTPRZ1 PNO1 KNCN PLCD3 VPS45 F8A1 TAS2R50 PKIA CSE1L ZFHX4 IFT57 SLC5A2 RNF144A QPRT EPB41L2 SELENOK ANKRD34A DSTYK ARHGEF15 LIPT1 ZNF283 FBXL16 NAMPT ADRA1D AQP1 GOSR1 KIN XDH CLCA1 ARL11 ZFP30 ZNF688 CSPG4 CEBPA TOP1MT HINFP NEK4 ZNF217 TAF5 AARS1 FUT5 HMGCS2 ZNF415 NFATC2IP CLEC16A NPAT ATP1A4 ASAP3 OXER1 ZNF428 TMC5 SLC34A1 EMP3 FOXRED2 ATN1 CARD10 ZIC3 JARID2 TFAP2B ZNF671 CTBS NSUN5 C1orf122 SMAD4 ZNF862 PIP CLDN4 DRC10 EVI2B TMPRSS6 CALML3 HK2 KDELR1 CHD7 DAAM2 DNM3 ZNF547 CREB1 CHTF8 CASC3 NKX3-1 AIMP1 DCAKD AMPD3 AARSD1 TDRD3 RBP1 S100P DNAAF4 ALDH3B2 RCSD1 ETS1 TRIM24 INTS7 WARS2 OSM PCMTD2 UNKL TOR4A NUFIP1 TJAP1 MAPKBP1 MBD6 U2AF2 TBC1D8B CYP11B2 PPIG ZMYM4 SDHAF2 PRKCQ REPIN1 ISM2 MRPL39 RUBCNL C20orf144 S100A9 TMEM109 GIMAP1 CEACAM3 CRYAA KRIT1 RNF166 TMEM40 TSSK2 ZSCAN5A RP1L1 ERCC5 LIG3 LYPD3 SLC17A3 ZFAND5 ACTR3B TMEM121B C1QTNF9 ARSD HOXA5 S100PBP HNRNPA1 AHNAK SF1 ULBP1 KBTBD7 TNFRSF1A TSPAN6 TXLNA PFKL MPZL2 IFT38 OTUB1 PCDHGC3 VIRMA CFAP210 RSPH3 ZNF92 RBM39 TSTD2 ZFP14 ZNF75A ERC1 SCG3 RB1CC1 RNF185 CASP5 MBD2 PPP1R3D ROPN1 PPY CSMD3 PTGS2 SAPCD1 SIK1 TUBB RAB13 SAMD9L GRIA4 SLC10A1 TNFRSF13B INHBC CADM1 ZNF530 CLEC12B OR10H1 CBX3 MID1 AVL9 IFNGR2 ZBTB26 IL21 DDX3X NIF3L1 BICRA TRIM72 SNTB2 SPINK4 FAM107A ZNF2 APOA5 FNDC3A DLG5 TGFB2 BIRC3 NPRL3 RRN3 HP1BP3 NPAS3 TOP1 ATF7IP HMGCS1 MYH13 ZNF236 MYNN HERC5 SPMIP5 GSTA4 ST8SIA2 TMPO ABI2 ZNF799 EDC4 SLC25A2 LCE5A LARP1 PKLR ZNF776 RORC ZNF513 HIVEP3 PALB2 ZNF136 CNTN1 CNOT3 TNRC6B TK1 HLTF ZNF71 PCGF2 TMEM132D MSI1 CEBPE PLAUR FAM174C ZSCAN32 ZNF569 PABIR3 PLA2G2E ZNF347 DSCC1 ZC3H14 PRXL2B TACSTD2 MISP PLS1 ZNF782 CELA2A BBS9 C5AR1 WDR90 PRAMEF10 TAF4 SLC30A5 DCP1A TOB2 ZFYVE9 BRAF SOD1 WDR6 ADRA1B LRIG2 RBM10 LEFTY2 RAVER1 PLCB2 CD93 NEIL3 ZNF439 UST CLCN4 FCMR DUS3L PGBDF TRIM36 DLX4 CD164 GRM4 TDG NBR1 DENND1A CD163 P2RX3 CDK9 ABO SP110 HSPA1A PFKP SMNDC1 SLC31A2 KCTD15 TROAP RAF1 DRD5 AMN SALL3 NKX6-1 TMEM174 GRID2 MMP19 TBX5 SOX4 DRD1 PITX3 CAPN15 KLHL23 SLC22A5 MAP3K20 CEL
